Paper: PMC8132063
Gene lists read by software from the paper's tables and supplementary files (Rummagene). Names were converted to human gene symbols, whatever the organism studied; row order is not kept.

Column: ADVS-8-2004000.nxml--Target_gene
Caption: of 20 µL, and included 8 µL FastStart Universal SYBR Green Master Mix (Rox), **1**  Primers used for quantitative real‐time PCR analysisIntegrin β 1CDH11BMP2FGFColla1MTRFBRAC1KITSTAT1YAPGAPDH
Genes (7): CDH11 STAT1 BMP2 YAP1 KIT RAC1 GAPDH
